Paper: PMC9669135
Source: Rummagene, which extracts columns of genes from supplementary tables. Genes are given as human symbols even where the study used another organism, and not in the table's order.

Column: v1.xml-Table_1-Target
Genes (7): BAX, BCL6, MFN2, PKM, STING1, TLR8, TNFRSF10B
